Source: Rummagene, which extracts columns of genes from supplementary tables. Genes are given as human symbols even where the study used another organism, and not in the table's order.

Genes (179): TFF2 S100A2 CP ID1 TMEM97 MMP12 KRT23 C6 ANXA10 MUCL3 CD55 CDH17 CTHRC1 ARL14 BCL2A1 CAPN8 PLAT CLRN3 CCL20 LY75 DMBT1 SLC26A9 COL5A1 ITGA2 THBS2 AKR1B10 ACSL5 CLDN18 CST1 LYZ NR5A2 SFTA2 GREM1 RAB31 ALB CEL S100A11 SLC6A14 TM4SF20 MMP1 TMED6 DHRS9 KLF5 MMP7 MUC16 SMIM31 PSCA ADM ST6GALNAC1 DKK1 EPYC CTSE PI3 CPA2 CEACAM6 OLR1 MATN3 CTSK KRT8 AGR3 PNLIPRP2 FN1 KRT6A VCAN IFI27 TSPAN8 GP2 CEACAM5 GPRC5A IFI6 AKR1C3 FGL1 S100A6 PM20D1 TIMP1 IGFBP2 LGALS2 MSLN COL10A1 NQO1 SERPINA5 GABRP SLPI AOX1 CXCL8 REG4 LGALS4 TMEM52 BEX1 FNDC1 SERPINI2 TM4SF4 AOC1 CELA2B SULF1 SPRR1B COL11A1 VSIG1 LCN2 PNLIPRP1 TMSB10 COXFA4L3 TSPAN1 BPIFB1 TMEM45B CTRL COL5A2 COL3A1 ALKAL2 AQP8 KRT18 INHBA CRIP1 FOXQ1 SPARC DUOX2 TFF1 LAMB3 MAL2 AGR2 ERO1B PLAC8 MX1 KRT20 C9orf152 KLK7 SPRR1A TFF3 EGF CXCL5 RBPJL TGFBI GJB2 CKS2 AEBP1 COL1A2 LGALS1 PTGS2 PLS1 SLC4A4 SFN PTX3 CUZD1 REG3G PCSK1 S100P S100A4 TFPI2 KLK1 SYCN LAMC2 TMC5 VNN1 TRHDE MFAP5 C19orf33 SDR16C5 SERPINB2 MALL SERPINB3 MUC13 GNMT ERP27 IGFL2 IFI44L PLA2G1B TCN1 KLK6 LEFTY1 TEX11 IAPP GCNT3 NMU IGFBP3 SACK1D PDZK1IP1 MXRA5 TMPRSS4 PRSS3
Column: 12957_2018_1519_MOESM2_ESM.xls-181_genes_with_0_25_var-genesymbol
Caption: Variance analyses of 7**2**  Identification of 181 candidate genes with top 25% variance. (XLS 36 kb)

Genes (694): MUC1 GPX2 CEP55 NEK2 BCAS1 NUF2 EPHA2 ZNF792 PKDCC RAI14 SCEL CAP1 STEAP2 SCGN UBE2C ONECUT1 TPST2 EPS8L1 OLR1 S100A16 TNFSF4 KLB IFT172 HMMR ISG20 TMEM200A SERPINI1 VILL TPRG1 INAVA TIMP1 LY6D FXYD5 OCIAD2 SLC2A1 MFSD6L FXYD3 IFIT1 COL11A1 KIF20A CAPN9 LGALS3BP SULF1 EPHX1 ASAP2 SDC4 BIK NDNF PMEPA1 MFAP5 CCL7 ANKRD36B ALDOA CAMK2N1 S100A4 COXFA4L3 RBPJL MMP7 ACADL CRIP1 XDH TRHDE IL1R2 ADAP1 SYBU ASPHD2 LRRN1 AS3MT CDH17 MARCKSL1 BPIFB1 PPP1R14D MMP3 IFI6 KLK10 HDGF LY75 C5orf34 SFN BCL2L15 SOX11 NUAK1 RACGAP1 TFF1 CFTR S100P SERPINA5 SPRR3 PLAC8 RAB4B FGFBP1 SPAG1 SLC16A10 SACK1D LAMB3 IFI44L CCL18 TSPAN1 HSD17B6 CP CEACAM6 EPS8L3 GINS1 TAF6 PSAT1 PI3 SPX CYP2C18 FA2H CDH11 CLDN23 AKR1C3 KRT8 REEP3 TSPAN8 RAB25 TMSB10 CKS1B TYROBP GALNT12 CLDN18 SLC12A2 TSPAN15 SYT6 SYNDIG1 ANXA10 OSBPL3 PSMD8 AQP8 UPP1 ERO1B DENND6A CYP2S1 CUZD1 DIRAS3 KRT23 CYP3A5 S100A14 BEX1 SYTL2 ZNF491 FGD6 ISM1 PLAU MT1H PNP FGL1 CPA2 ADAM9 GIPC1 CXCL5 ERP27 LGALS1 CCL20 SERPINB2 REG4 SP5 ANKRD36C CA4 SMIM31 CDC20 TMC5 RNF183 SGMS2 CD300LF IFI27 BST2 INHBA PLAT PLPP4 DUSP9 TCEAL2 ALYREF LGALS2 ABHD17C SAMD9 SRFBP1 HOXA10 SPINT2 CENPK CAPN12 OASL DUOX2 NRCAM COL3A1 CMKLR2 NPY1R KCNK1 HGFAC ITGA2 AOX1 GREM1 SUCNR1 TMEM121B ARPC1B TAGLN2 LMO7 TM4SF20 CCNA2 WNT5A GJB2 GSKIP CYP4F3 ANXA3 CEACAM1 TXN KIF11 GSTA3 ADGRF1 SPRR1B SLC22A3 MIA LGALS4 EPHX4 DMBT1 IGFL2 C6orf132 YWHAZ SALL4 ST6GALNAC1 OTUD6B KRT6B TMEM45B KPNA2 IFI16 SPACA3 SPINK5 EGLN3 LEFTY1 PCDHB2 TNFRSF21 CXCL3 TGFBI KRT19 SERPINB3 SLC39A10 MUC5AC ECM1 VCAN NHS RAB27B RAPH1 TPX2 GRB14 STK26 COL5A2 NRG3 CTNND2 CXCL8 SDR16C5 CLDN12 CTHRC1 TMEM52 SLC26A9 CKLF CLRN3 FUT3 OAS1 CYP2C9 RNF149 ERO1A PRSS3 FNDC1 PSCA COL10A1 DEPDC1B CENPW REG3G TMEM54 MT1M UBE2T DUSP5 CAPN8 SUCLA2 SYCN ALPK2 TNFRSF11B SEL1L LPAR3 PRC1 CCNB1 STEAP1 IL20RB ARHGAP42 BCL2A1 STING1 FUT2 NDC80 PCSK2 CD109 ZBED2 C6 CST2 GAPDH SLC43A1 ANXA13 RSAD2 DTL ID1 BEAN1 F5 MSLN PLEK2 SPIN4 ALKAL2 PNLIPRP1 FOXD1 TMEM158 PGK1 GBP3 ULBP2 BUB1B LGALS3 BHLHE40 TREM1 RNF128 PAK3 GPR87 CEL TWIST1 IGFBP1 MSMO1 PTTG1IP MUC4 PET100 TIGD1 TMED6 ANO1 CYSTM1 ANKRD22 MUC16 RTN4RL2 MAL2 MYRIP ISG15 PCSK5 KCNH3 IL1RAP PLA2G1B EREG SLPI SMIM22 SLC7A11 FOSL1 P2RX1 CORO1C EGF PTGS2 KIF14 JPT1 KRT15 FERMT1 COL8A1 SLC6A8 MMP11 ALB KRT6A MAD1L1 MATN3 HOMER2 EFNA1 AGR2 HPGD LUM CAPG CA9 PLXNB3 PRAG1 COL1A2 GUCA1C PDZK1IP1 SMAGP S100A10 KRT20 MPZL2 GBP1 BAZ1A MET CXCL14 COX6A2 PNMA1 ZNF267 CKS2 CMPK2 ELOVL6 BMAL2 SGPP2 LOX GAS2 JUP KLK1 SRD5A3 TPI1 ASF1B COL12A1 KLK7 SCRIB GABRP TTK FSCN1 FAT1 MYOF MAD2L1 LY6E SULF2 PPARG MACC1 CORO2A MMP9 AGR3 SOWAHC KIRREL2 FLT3 CDH3 DHRS9 SERPINB5 NDRG1 PCOLCE2 PHACTR3 PCSK1 ARL14 VSIG2 AMIGO2 KCNJ8 TRIM29 MMP1 XAF1 SACK1E BAIAP2L1 PMAIP1 SLC6A14 KCNN4 GP2 KRT16 CTRL LDHA UHRF1 CLIC3 APOBEC1 BORA CEMIP PRXL2B STRIP2 SFTA2 AFAP1 SULT1C2 RYR2 MN1 MUC15 DTX4 TCN1 ESM1 UGT8 AKR1B10 NFE2L3 XRCC4 HOXB7 IGFBP3 ECT2 H2AC6 TMPRSS4 CCN4 ACSL5 TSPO PCDH7 IGFBP2 RHBDL2 BHMT CEACAM5 C1orf116 B4GALT5 H2BC21 RBM20 TFF3 FAP PDK4 STYK1 LIPH TM4SF4 VASP EDIL3 LRRC31 TM4SF5 HOXC9 PELI1 TRIM59 EZH2 CKAP2L PWWP3B PM20D1 EDNRA MGLL KLK6 OIP5 ANTXR2 HOXC10 PAIP2B TOP2A SHCBP1 SPARC S100A11 BACE1 CDCA7 SMS ABRACL KLF5 MLPH EYA2 THBS2 TFPI2 IL22RA1 COL17A1 BPGM ASPM MMP28 USH1C MXRA5 PTX3 GRP ADM RAB31 KRT18 FBN1 NET1 BGN SLC16A1 EDAR C19orf33 LRP8 IYD CDC42EP5 IFI44 KCNJ16 CELA2B SCIN HEPH CTSE EFNA4 ZIC2 AP1S3 NYX HOXC6 ZG16B PCDHB14 TFF2 EPHA4 DPEP1 H2BC5 MUCL3 FOXQ1 PDCD4 ZNF703 HTR2B LGR6 S100A6 FHL2 C4BPB ARL4A DLGAP5 LRRC66 POSTN SQLE NUSAP1 RRM2 CHAD TM4SF1 PITX1 TMPRSS3 RAPGEFL1 MMP12 MNMIP1 SEMA3C STIL C9orf152 MYEOV EPYC MT1G HDAC1 HS3ST3A1 VEPH1 VSIG1 SLC1A2 DSG2 PTK6 WNT2 GBP2 PLOD2 TAS2R1 SDC1 MX1 DPP10 CST4 SERPINI2 ANGPTL1 SLC44A4 CSTA PALLD CLDN2 CSTB ESRRG BNIP3 CHST9 ELAPOR1 PRR15 FN1 ABHD3 TMEM97 CTSK MALL CCDC110 ITGA3 GCNT3 KIF15 SLC4A11 DKK1 SLC16A4 AHR GPHA2 BTG2 VNN1 E2F8 GNMT PTPRR FUNDC1 SUGCT CLIC1 LYZ BLACAT1 EFNB2 RAD51AP1 UBE2S GTF2E1 S100A2 C1GALT1 NPTX2 LCN2 TOX3 ANXA2 MBOAT2 ATAD2 MYL12B NMU COL5A1 MST1R PRR13 EPSTI1 MUC13 TMEM154 IGF2BP3 MUC5B IAPP TSPAN5 CD55 PNLIPRP2 DUSP6 NBL1 ATP10B CST1 MXD1 PLS1 MBOAT1 GPX8 NOX4 HRH1 PBK ERN2 SHISA2 GNA15 RHPN2 GPRC5A AOC1 PLAUR SPRR1A AEBP1 MCEMP1 NR5A2 MELK LAMC2 AHNAK2 GALNT5 TEX11 HJURP TLCD1 TRIM31 SLC4A4 TNFAIP6 LEMD1 TNNT1 DDX60 NQO1 SGIP1 HOGA1 MTMR11 ANLN
Column: 12957_2018_1519_MOESM1_ESM.xls-diffEXp-gene_symbol
Caption: After the quality control of GSE**1**  Identification of 724 DEGs. (XLS 134 kb)

Paper: PMC6237021
